Gene lists read by software from the paper's tables and supplementary files (Rummagene). Names were converted to human gene symbols, whatever the organism studied; row order is not kept.

Genes (2314): A1CF AAGAB AASS ABCA4 ABCA6 ABCB1 ABCC1 ABCC10 ABCC12 ABCC3 ABCC6 ABCC9 ABCD2 ABCF1 ABCF3 ABCG4 ABI2 ABL2 ABTB3 ACAA1 ACACB ACADS ACAN ACBD7 ACCSL ACER1 ACKR4 ACLY ACOT12 ACOX1 ACOX2 ACP4 ACSL3 ACSL6 ACTB ACTC1 ACTL6B ACTL9 ACTRT1 ACVR1 ACVR1C ACVR2A ADAD2 ADAM18 ADAM2 ADAM20 ADAM32 ADAMTS10 ADAMTS12 ADAMTS13 ADAMTS14 ADAMTS15 ADAMTS18 ADAMTS2 ADAMTS20 ADAMTS6 ADAMTS8 ADAP1 ADAR ADARB1 ADARB2 ADCY2 ADCY4 ADCY5 ADCY6 ADCY7 ADCY8 ADCYAP1 ADD2 ADGRA2 ADGRB2 ADGRD1 ADGRE1 ADGRL3 ADGRL4 ADH1A ADH1B ADH1C ADH7 ADORA2A ADRA1D AFAP1 AFF2 AFF4 AGA AGAP2 AGAP6 AGBL1 AGRN AHCY AHR AHRR AIMP1 AIPL1 AJM1 AK9 AKAP12 AKAP14 AKAP3 AKNAD1 AKT2 ALAS2 ALDH16A1 ALDH1A1 ALG10 ALLC ALS2CL ALX4 AMER2 AMER3 AMY1C AMY2A ANGPT1 ANKRD11 ANKRD27 ANKRD30A ANKRD33 ANKRD36 ANKRD44 ANKS1B ANLN ANO10 ANO4 ANO7 ANO8 ANXA6 AOX1 AP2B1 AP3B1 AP4B1 APH1A APOB APOBEC3G APOBR APOD APP APRT AQP12A AQP12B ARAF AREG ARHGAP20 ARHGAP21 ARHGAP23 ARHGAP28 ARHGAP29 ARHGAP31 ARHGAP4 ARHGAP9 ARHGEF4 ARID1A ARID2 ARL11 ARL13A ARL16 ARLN ARMH3 ARPIN-AP3S2 ASAH2 ASB10 ASCC2 ASH1L ASNS ASPG ASTN1 ASXL1 ASXL2 ASXL3 ATG4D ATL3 ATP11A ATP12A ATP13A2 ATP1A2 ATP1B2 ATP4B ATP5F1B ATP5MF-PTCD1 ATP7B ATP8B4 ATPSCKMT ATXN1 ATXN2 ATXN2L B3GALT1 B3GLCT BABAM2 BACH2 BAIAP3 BAK1 BBOX1 BBS12 BBS4 BCAM BCAS3 BCL2L11 BCL2L12 BCL6B BCO1 BCOR BDKRB2 BDP1 BFSP1 BICD1 BMAL2 BNC1 BNC2 BNIPL BOLL BPIFB3 BRAP BRINP2 BRINP3 BRS3 BSDC1 BSN BTC BTF3L4 BTN2A1 BTN2A2 BTNL2 BYSL C10orf71 C12orf43 C12orf71 C19orf18 C1QTNF9 C1orf174 C1orf198 C2 C3orf70 C5 C6 C6orf163 C7 C8A C8G C9 CA13 CA4 CABIN1 CACNA1A CACNA1B CACNA1C CACNA1E CACNA1H CACNG1 CACNG3 CACNG8 CALCRL CALN1 CAMK2A CAMTA1 CAPN13 CAPS2 CAPZA3 CARD11 CARMIL3 CASC3 CASP3 CASP4 CASQ2 CASR CATSPER1 CATSPERD CBFA2T2 CCBE1 CCDC110 CCDC136 CCDC138 CCDC14 CCDC141 CCDC158 CCDC174 CCDC178 CCDC28A CCDC3 CCDC33 CCDC42 CCDC50 CCDC7 CCDC74A CCDC85A CCDC88B CCDC93 CCIN CCK CCM2L CCND1 CCR4 CCR9 CCSER1 CCT8L2 CD163L1 CD1A CD1C CD1E CD207 CD34 CD52 CD58 CD5L CD74 CD79B CD93 CD96 CDC14B CDH1 CDH10 CDH11 CDH15 CDH18 CDH2 CDH6 CDH8 CDH9 CDHR5 CDK4 CDKN2D CDX1 CEACAM4 CEACAM8 CECR2 CELA2A CELSR1 CELSR3 CEP128 CEP19 CEP350 CEP63 CEP76 CERCAM CES1 CFAP20 CFAP210 CFAP221 CFAP299 CFAP47 CFAP54 CFAP58 CFAP70 CFAP91 CFH CFHR1 CFHR4 CFHR5 CGAS CHAMP1 CHAT CHD3 CHD8 CHIA CHRDL2 CHRNA1 CHRNA7 CHRNA9 CHRND CHRNG CHST11 CHST12 CHST9 CIAO3 CIITA CKAP4 CKM CLCN2 CLCN4 CLCN5 CLDN12 CLDN4 CLEC10A CLEC16A CLEC1B CLEC3A CLEC4D CLEC4M CLN3 CLN6 CLU CLUH CLUL1 CLVS1 CMA1 CNBD1 CNDP2 CNGA1 CNGA3 CNGB3 CNOT3 CNOT9 CNTN6 CNTNAP2 CNTNAP3B CNTNAP4 CNTNAP5 CNTRL COIL COL12A1 COL14A1 COL18A1 COL22A1 COL27A1 COL4A3 COL5A1 COL6A5 COL8A2 COL9A2 COPS9 COQ6 CORIN CPAMD8 CPED1 CPLX1 CPN1 CPNE2 CPNE4 CPNE9 CPXM1 CRB1 CREB3L1 CREBBP CRHR2 CRIP3 CRLF2 CRNKL1 CRYGA CRYGB CSMD1 CSMD2 CSN1S1 CSN3 CSNK1A1 CSPG4 CSPP1 CSRNP2 CT47B1 CTAGE6 CTCF CTIF CTNNA3 CTNNAL1 CTNND2 CTSO CTTNBP2 CUEDC2 CXCL16 CXCR1 CXCR2 CXorf65 CYB5R1 CYFIP2 CYLC2 CYLD CYP11A1 CYP11B2 CYP1A2 CYP2A7 CYP2C18 CYP2F1 CYP3A4 CYP4A22 CYP4B1 CYP4F2 CYP4F22 CYP4Z1 CYP7B1 DACH1 DACT1 DAG1 DAGLA DAP3 DAPK1 DBH DBN1 DBT DCAF12L2 DCAF13 DCAF8L1 DCAKD DCC DCHS2 DCLK1 DCLK2 DCLRE1C DCN DDIT4L DDO DDR1 DDX1 DDX11 DDX17 DDX4 DDX50 DDX60 DDX60L DEFB113 DEFB119 DEFB123 DEFB129 DENND1C DENND2A DENND2B DGCR2 DGKI DHPS DHX57 DICER1 DIDO1 DIS3 DISP2 DKK2 DLEC1 DLG2 DLG5 DLGAP4 DLL3 DMBT1 DMC1 DMRT3 DMXL2 DNAAF2 DNAAF5 DNAAF6 DNAH2 DNAH3 DNAH5 DNAH7 DNAH8 DNAI1 DNAJB1 DNAJB11 DNAJB13 DNAJC5B DNMT1 DNMT3A DOC2A DOCK2 DOCK3 DOP1A DPF2 DPP10 DPP7 DPPA2 DPPA3 DPPA4 DPYD DPYS DRC12 DRC5 DRC7 DROSHA DRP2 DSCAM DSE DSG1 DSG4 DSP DSPP DTX4 DUS3L E2F1 EARS2 EBF2 ECE2 ECEL1 ECHDC2 EDDM3A EDIL3 EEA1 EEFSEC EEPD1 EFCAB12 EFEMP2 EFNB1 EFNB2 EFS EFTUD2 EGFLAM EHBP1 EHBP1L1 EIF2AK4 EIF2B3 EIF2S2 EIF3I EIF6 ELF5 ELMO1 ELOC ELOVL2 ELP4 EMB EML3 EML5 ENGASE ENPP3 ENTR1 EOLA1 EP400 EPAS1 EPB41L1 EPB41L4A EPHA10 EPHA5 EPHA6 EPHA8 EPHB1 EPHB2 EPHB6 EPN2 EPS8L2 EPX ERAS ERCC2 ERG ERGIC3 ESR1 ESYT1 ESYT2 ETV3L ETV5 EVI5L EXD1 EXO1 EXOC3L2 EXTL1 EYA4 EZHIP F10 F2 F9 FAM111A FAM124B FAM135B FAM149A FAM153A FAM167B FAM3A FAM47B FAM47C FAM81B FAM8A1 FAM9B FANCD2OS FAS FAT1 FAT2 FAT3 FBL FBLN2 FBN2 FBN3 FBXL13 FBXL17 FBXO15 FBXO27 FBXO34 FBXO39 FBXO41 FBXO42 FBXO48 FBXO9 FBXW10 FBXW5 FBXW9 FCER1A FCGBP FCGR3A FCN3 FCRL1 FCRL5 FFAR2 FGD3 FGD5 FGF14 FGF7 FGFR1 FHOD1 FHOD3 FILIP1L FIZ1 FJX1 FKTN FLNA FLNB FLRT2 FLT1 FLT3 FLYWCH2 FMN2 FMO2 FMO3 FNDC1 FNDC11 FNIP1 FOLH1 FOXA1 FOXC2 FOXD4L5 FOXG1 FOXI1 FOXL2 FOXL2NB FOXO4 FOXS1 FPGT-TNNI3K FPR1 FPR2 FRAS1 FREM2 FRG2B FRMD3 FRMD4B FTMT FUBP1 FUS FUT9 FXYD5 FYB2 FZD10 FZD7 FZD9 GAB4 GABRA1 GABRA2 GABRA3 GABRA6 GABRB3 GABRD GABRE GABRG2 GAL3ST4 GALNT17 GALNT8 GALP GAR1 GARIN3 GARIN5B GARIN6 GARRE1 GATA3 GATA6 GBGT1 GBP6 GCM2 GCN1 GCNT4 GCOM1 GCSAML GDA GDF2 GDF6 GEMIN7 GFI1B GFRAL GGCX GGT5 GGT7 GIGYF1 GIMAP7 GIMAP8 GJA3 GJC1 GLMN GLRA3 GLT8D2 GNA11 GNA12 GNA13 GNAL GNAS GNB1L GNRHR GOLM1 GORASP1 GPC2 GPC5 GPNMB GPR107 GPR132 GPR137B GPR139 GPR142 GPR45 GPR83 GPR84 GRAMD1A GRB14 GRHL3 GRIA1 GRIA2 GRIA3 GRID1 GRIK1 GRIN2A GRIN3A GRK1 GRM1 GRM2 GRM4 GRM5 GRM7 GRM8 GRTP1 GRXCR1 GSDMC GTF2B GTF2E1 GTF2IRD1 GTF3C1 GTPBP4 GUCA1A GUCA1C GUCY1A1 GULP1 GUSB GYPC GYS2 H2AC1 H2AC4 H2BC21 H2BC9 H3-3A H3C11 H3C2 H3C3 H3C4 H3C8 H4C12 H4C2 H4C5 HAGHL HAO1 HAUS5 HBD HBG2 HBS1L HCFC1 HCN1 HCRTR2 HDC HDHD3 HECW1 HELZ2 HES1 HESX1 HEXIM1 HEY2 HGF HHIPL1 HHIPL2 HHLA2 HLA-A HLA-B HLA-C HLA-DQA2 HLF HMCN1 HMG20A HNF4A HNRNPA2B1 HNRNPCL1 HNRNPDL HNRNPF HNRNPUL2 HOPX HOXA13 HOXD4 HPX HRCT1 HS3ST4 HS3ST5 HSD17B2 HSF4 HSPA12A HSPA5 HSPB8 HSPB9 HTR1B HTR1E HTR3B HTR3D HTR3E HTR5A HTT HUNK HYCC2 HYDIN IARS1 IARS2 IDH2 IDO2 IFNA7 IFNLR1 IFRD2 IFT122 IFT172 IGF1R IGF2BP1 IGF2BP2 IGFL1 IGSF21 IGSF22 IGSF9 IGSF9B IL10RB IL12B IL13RA2 IL16 IL17F IL17RD IL18 IL1RAPL2 IL2 IL21 IL22RA1 IL24 IL37 IL5RA INMT INO80 INPP5D INSIG1 INSL6 INSRR INTS1 INTS11 INTS12 IPO7 IQCK IQSEC2 IRAG1 IRAK2 IRS1 IRX2 IRX6 ISLR2 ISM1 ISX ITGA2B ITGA4 ITGA5 ITGA7 ITIH3 ITPKB ITPR1 ITPR3 JADE1 JAG2 JAML JPH1 JPH3 JUN KANSL1L KAT8 KCNA10 KCNA3 KCNA6 KCNA7 KCNB2 KCND1 KCNF1 KCNG4 KCNH2 KCNH4 KCNH5 KCNIP4 KCNJ12 KCNJ14 KCNJ8 KCNK2 KCNK9 KCNMB2 KCNT2 KCNV1 KCNV2 KCTD20 KDM3B KDM5A KHDC3L KHSRP KIAA0825 KIAA1328 KIDINS220 KIF13B KIF14 KIF26A KIF26B KIF2B KIF4B KIF5B KIF7 KIR2DL1 KIR3DL2 KIRREL1 KIT KLB KLC2 KLF4 KLF5 KLF6 KLHDC2 KLHDC7A KLK4 KLK6 KLK8 KLRC3 KMT2D KNDC1 KNSTRN KRIT1 KRT12 KRT13 KRT15 KRT18 KRT20 KRT25 KRT26 KRT28 KRT3 KRT33A KRT75 KRT84 KRTAP10-3 KRTAP10-6 KRTAP12-2 KRTAP20-2 KRTAP4-2 LACRT LACTB2 LAD1 LAMA2 LAMA4 LAMB1 LAMB2 LAMB3 LAMC3 LATS1 LATS2 LAX1 LCE1B LCE2D LCE3A LCMT2 LCOR LDB2 LDLR LECT2 LEFTY1 LEO1 LEPROT LGALS3BP LGR6 LHFPL1 LHX1 LHX2 LIG1 LILRA4 LILRB5 LIM2 LIN7A LINGO2 LINGO4 LIPG LIPH LMAN1 LMAN2 LMAN2L LMO2 LMTK1 LPA LPAR1 LRCH2 LRGUK LRIF1 LRIG3 LRP2 LRP4 LRRC3 LRRC37A3 LRRC40 LRRC42 LRRC47 LRRC49 LRRC4C LRRC61 LRRC8A LRRIQ3 LRRN2 LRRTM4 LRSAM1 LRTM2 LTBP2 LUC7L2 LUM LY75-CD302 LYLDT1 LZTR1 LZTS2 MAB21L3 MAD1L1 MAGEC1 MAGEC3 MAGED2 MAGEL2 MAGI1 MAGI2 MAGIX MAN2B1 MAP2K2 MAP2K4 MAP2K7 MAP3K1 MAP3K10 MAP3K4 MAP3K5 MAP7D1 MAP7D3 MAPK1 MAPK8 MAPK8IP1 MAPK8IP3 MAST2 MATN4 MAX MB21D2 MBD1 MBOAT7 MC3R MCAM MCF2L MCF2L2 MCM5 MEAF6 MECOM MED12 MED12L MEF2C MEGF8 MEMO1 MERTK MET METTL25B MFSD1 MFSD11 MFSD12 MFSD2B MGA MGAM MGAT4A MGAT4C MGAT5 MGP MIA2 MICALL1 MICU3 MID1 MIDN MINK1 MLLT1 MLLT10 MLN MLXIP MMAA MMP24 MMP3 MMUT MNDA MON1B MORC1 MORC2 MPO MPP7 MROH2B MRPL13 MRPL32 MRPS7 MS4A10 MS4A4A MS4A8 MSANTD4 MSL3 MSN MTBP MTIF2 MTMR4 MTNR1B MTREX MTUS2 MUC16 MUC20 MUC3A MUC5B MVP MXRA5 MYBPC1 MYBPC3 MYC MYCL MYCN MYCT1 MYD88 MYF5 MYH1 MYH13 MYH14 MYH2 MYH8 MYH9 MYLK MYLK2 MYO10 MYO15A MYO16 MYO18B MYO1H MYO3A MYO3B MYO5B MYO7A MYO7B MYO9A MYOCD MYOF MYOM1 MYOM2 MYT1L N4BP2 NAA35 NAALADL1 NAB1 NACA2 NADSYN1 NALCN NALF2 NAP1L3 NAPSA NAT2 NAT9 NBEAL2 NBPF10 NCAPG2 NCAPH NCF1 NCKAP1L NCKAP5 NCOA2 NCOR1 NCOR2 NCR1 NCR2 NDC80 NDRG2 NDUFS7 NEB NECTIN3 NEGR1 NET1 NEURL4 NF1 NFATC2 NFIC NFKBID NGEF NGLY1 NHLRC1 NHS NKD2 NLE1 NLN NLRP1 NLRP11 NLRP12 NLRP13 NLRP3 NLRP4 NLRP5 NLRP7 NLRP8 NMUR1 NOBOX NOD1 NOL4 NOMO1 NONO NOS1 NOS3 NOTCH2 NOTCH4 NOX1 NPAP1 NPAS4 NPHP1 NPHS1 NPIPB4 NPTX1 NPTX2 NR1H3 NR2F1 NR4A3 NR5A2 NRCAM NRIP3 NRP2 NRXN1 NRXN3 NSA2 NSD2 NSMF NSUN7 NTM NTPCR NTSR2 NUGGC NUP210L NUP93 NUTM2D NWD1 NXF2 NXF2B NXPE3 OBSCN OBSL1 OC90 ODAD2 ODAPH ODF2 ODF4 OGDH OGT OLIG2 OMP ONECUT2 OPN1SW OPN4 OPRK1 OPRM1 OR10A4 OR10A5 OR10C1 OR10G8 OR10H2 OR10J1 OR10S1 OR10T2 OR10X1 OR11H1 OR11H12 OR11H6 OR13C4 OR1K1 OR1Q1 OR1S2 OR2A25 OR2A4 OR2A5 OR2C3 OR2G6 OR2L13 OR2L2 OR2L8 OR2M2 OR2M3 OR2T12 OR2T27 OR2W1 OR2Y1 OR2Z1 OR4A16 OR4A47 OR4C15 OR4C16 OR4D5 OR4E2 OR4K15 OR4K2 OR4M1 OR4M2 OR4N2 OR4N4 OR4P4 OR4X2 OR51B2 OR51F1 OR51G2 OR51L1 OR51S1 OR51T1 OR52A1 OR52J3 OR52L1 OR52N5 OR5AC2 OR5AS1 OR5B17 OR5D13 OR5D16 OR5H14 OR5I1 OR5M1 OR5M9 OR5P3 OR5T1 OR5W2 OR6A2 OR6C1 OR6C4 OR6C6 OR6C65 OR6C68 OR6C70 OR6K3 OR6N1 OR6T1 OR7C1 OR7D2 OR8D1 OR8G1 OR8I2 OR8K3 OR8K5 ORAI2 ORC1 OSMR OTOA OTOP2 OTUD7A OVOL2 OXA1L OXGR1 OXTR P2RY8 PABPC1L PADI1 PAK5 PALS1 PAPPA2 PARD6B PARP2 PAX3 PAX7 PAXIP1 PBRM1 PBX2 PCARE PCBP1 PCCA PCDH11X PCDH11Y PCDH15 PCDH18 PCDHA1 PCDHA10 PCDHA11 PCDHA2 PCDHA4 PCDHA6 PCDHA9 PCDHB12 PCDHB15 PCDHB2 PCDHB4 PCDHB7 PCDHB8 PCDHGA1 PCDHGA2 PCDHGA6 PCDHGA7 PCDHGA8 PCDHGB2 PCDHGB3 PCDHGB4 PCDHGC5 PCED1B PCF11 PCGF2 PCK2 PCNT PCNX3 PCSK4 PDCD10 PDCD6 PDCL2 PDE1A PDE1C PDE4C PDE4D PDE6A PDE6D PDE6H PDE8A PDGFRB PDHA2 PDK3 PDLIM3 PDPN PEAR1 PEG3 PELI3 PENK PER2 PER3 PEX1 PEX11B PFDN5 PFKFB3 PGBD1 PGM5 PGR PHACTR2 PHACTR3 PHC2 PHF5A PHLDA3 PHLDB3 PHOX2A PI16 PIK3C2B PIK3C2G PIK3CB PIK3R2 PITPNC1 PKD1 PKD2 PKD2L2 PKLR PKP2 PLA2G5 PLAAT1 PLAT PLCB3 PLCB4 PLCE1 PLCG1 PLCG2 PLCH2 PLCL1 PLCXD2 PLEKHA8 PLEKHG1 PLEKHG4 PLEKHG7 PLIN5 PLK1 PLOD3 PLTP PLXNA3 PLXNA4 PLXNB1 PLXNB2 PLXND1 PM20D1 PMM2 PMPCA PNLDC1 PNLIP PNLIPRP3 PNMA5 PNN PNOC PNPT1 PODN PODNL1 POFUT3 POLD3 POLM POLR3B POLRMT POM121L12 POMT1 POR POTEB2 POTEE POTEF POTEG POTEM PPARG PPEF2 PPIL2 PPM1J PPM1L PPP1R10 PPP1R26 PPP1R3A PPP2R5E PPP4C PPP4R4 PPP6C PPWD1 PRAMEF1 PRAMEF12 PRAMEF20 PRAMEF22 PRAMEF6 PRAMEF7 PRB3 PRCC PRDM15 PRDM16 PRELP PREX2 PRF1 PRG3 PRKACA PRKCB PRKG1 PRKG2 PROKR2 PRPF18 PRPF8 PRR14L PRR23A PRR23B PRR23C PRR23E PRR5 PRRC2B PRRG3 PRRT2 PRSS12 PRSS57 PRUNE1 PSG4 PSG6 PSG9 PSMA1 PSMA4 PSMB8 PSMD11 PSPH PSTPIP1 PTCHD4 PTDSS1 PTGIS PTH2R PTK2B PTP4A3 PTPDC1 PTPN11 PTPN22 PTPN3 PTPN4 PTPRA PTPRB PTPRD PTPRF PTPRG PTPRK PTPRN2 PTPRT PUS7 PXDN PXDNL PXK PYCR3 PYHIN1 PZP QPCTL QRICH2 RAB27A RAB38 RAB3GAP2 RAB4A RABEPK RAD50 RAD51C RADIL RADX RAE1 RAF1 RAG2 RAI2 RALB RALGPS1 RALYL RANBP6 RAP1B RARA RARS2 RASA3 RASSF2 RASSF5 RAX2 RBAK RBBP8 RBL1 RBM33 RBM39 RBM41 RBMS3 RCBTB2 RCC1 REDIC1 REG3A REG4 RELA REM1 REN REPIN1 RET REXO1 RFC1 RFC2 RFFL RFX7 RGPD3 RGPD4 RGR RGS18 RGS21 RGS7 RGS7BP RHEB RHOB RHOXF2B RICTOR RIMBP2 RIMS2 RINT1 RIOK2 RIPK3 RIPOR3 RIT1 RLF RMC1 RNASE3 RNF121 RNF152 RNF168 RNF19B RNF213 RNF31 RNF43 RNGTT ROPN1L RP1 RPGRIP1 RPL10L RPS6KB1 RPS8 RPSA2 RPTOR RRAS2 RRP12 RRP15 RSBN1L RSF1 RSPH3 RSPO4 RSPRY1 RTF1 RTKN RTL3 RTL5 RTP1 RUBCN RUMY1 RUNX1 RUNX1T1 RUSF1 RWDD1 RXRA RXYLT1 RYR1 RYR2 RYR3 S1PR1 S1PR4 SAA1 SACK1G SACK1H SACS SAFB SAFB2 SALL1 SALL2 SALL4 SAMD3 SAMSN1 SARDH SART1 SASH3 SAT1 SBNO2 SBSPON SCAF11 SCAND3 SCAP SCARA3 SCARB1 SCD5 SCG2 SCLT1 SCN10A SCN11A SCN1A SCN2A SCN3A SCN5A SCN7A SCN9A SCNN1D SCO1 SCUBE1 SDC3 SDCBP SDK1 SEC14L5 SEC23B SEC24D SELL SELP SEMA4C SEMA4G SEMA6C SEMG1 SEMG2 SENP6 SERINC2 SERPINA6 SERPINA7 SERPINB13 SERPINE3 SESN3 SETDB1 SEZ6 SF1 SFMBT1 SFTPA1 SFTPD SGCZ SGK2 SGMS1 SH2D3A SH2D4B SH3BGRL2 SH3BP5 SH3GL2 SH3RF3 SHISAL1 SHROOM3 SHTN1 SIGLEC11 SIGLEC14 SIGLEC6 SIGLEC7 SIMC1 SIRT2 SKAP1 SKAP2 SLAMF6 SLC10A6 SLC12A2 SLC12A5 SLC16A7 SLC16A9 SLC17A9 SLC1A3 SLC22A1 SLC22A10 SLC22A14 SLC22A9 SLC24A3 SLC24A4 SLC25A41 SLC25A52 SLC26A3 SLC26A5 SLC26A8 SLC27A5 SLC29A3 SLC29A4 SLC2A14 SLC2A3 SLC30A2 SLC30A8 SLC35F1 SLC35H1 SLC36A3 SLC37A1 SLC38A8 SLC39A4 SLC44A1 SLC45A3 SLC46A3 SLC4A8 SLC4A9 SLC5A11 SLC5A2 SLC5A5 SLC5A9 SLC7A10 SLC8A2 SLC9A5 SLC9A9 SLC9C1 SLC9C2 SLC9D1 SLFN11 SLIT2 SLITRK1 SLITRK4 SMAD2 SMAD3 SMARCC2 SMC1A SMG7 SMOC1 SMPD4 SMU1 SMURF2 SNCAIP SNPH SNRNP200 SNRPD3 SNRPN SNTB1 SNTG2 SNX7 SOCS5 SOD1 SOHLH2 SON SORBS1 SORL1 SOX17 SOX3 SP2 SP7 SP8 SPAG16 SPAM1 SPATA31A3 SPATA31D1 SPATA31G1 SPATA31H1 SPATS1 SPDYE3 SPECC1 SPHKAP SPINT1 SPIRE1 SPO11 SPPL2C SPRED3 SPRY1 SPTBN1 SPTBN2 SPTLC3 SRBD1 SRCAP SRCIN1 SRRT SRSF2 SS18 SSH1 SST SSTR4 ST3GAL6 ST6GAL2 STAB1 STAG3 STAT3 STAU2 STIM1 STIM2 STK10 STK11 STOX1 STRIP1 STRIP2 STRN4 SUB1 SUCO SUGP1 SULF2 SULT1C3 SUN3 SURF2 SUSD1 SUSD5 SV2A SV2B SVIP SWI5 SYCE1 SYCP1 SYCP2L SYDE2 SYK SYN1 SYNDIG1 SYNE1 SYNE3 SYNPO SYNPR SYT1 SYT13 SYT6 SZT2 TAAR8 TACC3 TACR3 TAF4 TAF6L TAFA3 TANC2 TAS2R1 TAS2R3 TAS2R38 TBATA TBC1D16 TBC1D22B TBC1D3G TBCB TBCD TBL2 TBR1 TBX5 TBXT TCEA3 TCF7L2 TCFL5 TCP11 TDG TDRD7 TDRKH TECPR1 TEKT5 TENM1 TENM2 TENM4 TENT5D TESMIN TEX14 TEX47 TFEB TFEC TFPI2 TFRC TGFA TGFB1 TGFBR2 THRAP3 THSD4 THSD7B TICRR TIGD7 TIGIT TIMD4 TIMM29 TINAG TLL1 TLR4 TLR5 TM4SF1 TM6SF1 TM9SF2 TMC2 TMC5 TMC7 TMCC1 TMCO4 TMEFF1 TMEFF2 TMEM106A TMEM130 TMEM131 TMEM132B TMEM132C TMEM132D TMEM132E TMEM168 TMEM176B TMEM200A TMEM200C TMEM223 TMEM244 TMEM35A TMEM59L TMEM63B TNFAIP1 TNFRSF13C TNFRSF1B TNFRSF25 TNFRSF9 TNK2 TNKS TNNT2 TNR TNXB TOM1 TOP2A TOP2B TP53BP1 TP63 TP73 TPST1 TPST2 TPTE TRANK1 TRAPPC5 TRAT1 TREML2 TRERF1 TRHDE TRIM11 TRIM49 TRIM49C TRIM55 TRIM65 TRIM71 TRIML1 TRMT9B TRPC6 TRPC7 TRPM4 TRPS1 TRRAP TSHZ2 TSN TSNAXIP1 TSPAN10 TSPAN2 TSPAN9 TSPEAR TSPOAP1 TSSK6 TTBK1 TTC13 TTC17 TTC3 TTC38 TTC39C TTC7B TUBA3C TUBGCP3 TULP4 TUSC3 TWF2 TXK TXLNB TXNRD1 U2AF1 U2AF2 UBAP2L UBB UBE2C UBE2F UBE2J2 UBE2L6 UBE2V1 UBE2V2 UBQLN4 UBR4 UBXN6 UCHL1 UGGT2 UGT1A3 UGT1A7 UGT2A2 UGT2B28 UGT2B4 UGT3A2 UNC13B UNC13C UNC5B UNC5C UNC79 UNC93B1 UNCX UPF1 UPF2 URI1 USH2A USHBP1 USP12 USP43 USP8 UTP14C VAMP5 VARS2 VCP VCX VDAC3 VEGFB VEGFC VGF VIRMA VLDLR VNN2 VPS18 VPS33A VPS53 VSIG10L VSIG2 VSIG4 VSTM2B VWA3A VWA3B VWA5A VWC2 VWC2L VWF WAS WASHC2C WASHC4 WDCP WDR31 WDR48 WDR55 WDR64 WDR88 WFDC8 WHR1 WHRN WIPF3 WNK1 WNK2 WNK3 WNT10B XCR1 XIRP2 XKR4 XKR7 XPO1 XPO7 XXYLT1 YIPF1 ZAP70 ZBTB14 ZBTB16 ZBTB3 ZBTB46 ZBTB7A ZBTB7B ZC3H11D ZC3HC1 ZC4H2 ZCRB1 ZDBF2 ZDHHC1 ZDHHC4 ZEB2 ZFAND2B ZFC3H1 ZFHX2 ZFHX3 ZFHX4 ZFP41 ZFP42 ZFPM2 ZHX3 ZMAT3 ZMIZ1 ZMPSTE24 ZMYM2 ZMYM3 ZMYM6 ZNF12 ZNF133 ZNF154 ZNF165 ZNF169 ZNF182 ZNF20 ZNF205 ZNF208 ZNF234 ZNF251 ZNF257 ZNF276 ZNF280B ZNF366 ZNF438 ZNF467 ZNF48 ZNF496 ZNF502 ZNF512 ZNF512B ZNF516 ZNF534 ZNF536 ZNF560 ZNF585B ZNF615 ZNF627 ZNF638 ZNF665 ZNF672 ZNF675 ZNF676 ZNF687 ZNF704 ZNF707 ZNF728 ZNF738 ZNF746 ZNF750 ZNF768 ZNF777 ZNF778 ZNF805 ZNF814 ZNF816 ZNF827 ZNF831 ZNF835 ZNF99 ZNRF3 ZSCAN1 ZSCAN5A ZXDB ZZEF1
Column: supplementary_table_bbaf694.xlsx-Table_S2-Unnamed_2

Genes (122): ABCA4 ABCC10 ACLY ACTL6B ADCY4 ADCY5 ADGRE1 AHRR ANKRD11 ATP12A BDKRB2 BPIFB3 CACNA1B CACNA1E CELSR1 CHAT CHRNA9 CLCN4 CYP2F1 CYP4A22 DAPK1 DLEC1 DNAH2 DNAH5 DNAI1 DNMT1 DSP ECEL1 EEFSEC EGFLAM EPHA8 EPHB2 FOXI1 FZD7 GNA11 GOLM1 GPC2 GPR45 GRIN2A HTR1E HYDIN IL2 INSIG1 ITPR3 KCNH4 LIM2 MICALL1 MTUS2 MUC5B MYF5 MYH1 MYH9 MYLK MYO10 NAT2 NAT9 NCKAP1L NLE1 NLRP11 NLRP3 NLRP5 OPRK1 OR10T2 OR2C3 OR2M2 OR2Y1 OR5P3 OR6C1 PAK5 PCARE PCDHA10 PCDHA11 PCDHA4 PCDHGA1 PCED1B PKD1 PLXNA3 PLXNA4 PM20D1 POTEF PPARG PRAMEF12 PROKR2 PTPRB PTPRF RBM33 RIMBP2 RNF213 SARDH SCN10A SCN5A SIGLEC11 SLC12A5 SLC17A9 SLC29A3 SLC36A3 SLC5A2 SLC9A5 SMU1 SNRNP200 SP8 SPTBN1 STAB1 STIM1 STRN4 SULF2 TBC1D22B TBL2 TMC2 TMEM130 TNXB TRIM71 TRRAP TXK UBR4 VWF XCR1 ZBTB16 ZBTB46 ZNF182 ZNF512B ZSCAN5A
Column: supplementary_table_bbaf694.xlsx-Table_S3-Basic_Information; supplementary_table_bbaf694.xlsx-Table_S3-Unnamed_2

Genes (137): AHNAK AHNAK2 CNTN5 CNTNAP2 CNTNAP4 CNTNAP5 CSMD1 CSMD3 DNAH11 DNAH17 DNAH5 DST FLG HMCN1 HSPG2 LAMA5 LRP1B LRP2 MACF1 MUC16 MUC17 MUC4 MUC5B NEB NRXN1 OBSCN OR10A4 OR10AG1 OR10G8 OR10G9 OR10Q1 OR11L1 OR14A16 OR14C36 OR1C1 OR1J4 OR2A5 OR2AK2 OR2B11 OR2B3 OR2G3 OR2G6 OR2L2 OR2L8 OR2M2 OR2M3 OR2M7 OR2T1 OR2T11 OR2T12 OR2T2 OR2T3 OR2T33 OR2T34 OR2T4 OR2T6 OR2T8 OR4A15 OR4A16 OR4C11 OR4C12 OR4C13 OR4C16 OR4C3 OR4C46 OR4C6 OR4D11 OR4D2 OR4D5 OR4F6 OR4K1 OR4K15 OR4K5 OR4M1 OR4M2 OR4N2 OR4N4 OR4P4 OR4Q3 OR4S2 OR51B2 OR51I1 OR51L1 OR51S1 OR52A5 OR52E2 OR52E6 OR52J3 OR56A1 OR56A4 OR5AC2 OR5AS1 OR5B12 OR5B2 OR5D14 OR5D16 OR5D18 OR5F1 OR5H14 OR5H6 OR5I1 OR5J2 OR5K1 OR5L1 OR5L2 OR5M11 OR5M9 OR5T1 OR5T3 OR5W2 OR6F1 OR6K2 OR6K3 OR6M1 OR6N1 OR8A1 OR8B2 OR8B4 OR8H1 OR8H2 OR8H3 OR8I2 OR8J1 OR8J3 OR8K3 OR9A2 OR9G9 PCLO PLEC PRKN RYR2 RYR3 SYNE1 SYNE2 TPTE TTN USH2A
Column: supplementary_table_bbaf694.xlsx-Table_S4-Suspicious_Driver_Genes

Genes (23): C8orf34 COL21A1 COL4A4 CYP11B1 DDX18 DNAI3 DPH2 DSEL FAM184A FAM9A FLG2 KLHL4 KRTAP4-6 POLR2B PRSS48 RETREG2 SNRNP48 SPATA16 WDR17 WDR44 ZNF780A ZNF98 ZSWIM2
Column: supplementary_table_bbaf694.xlsx-Table_S5-Novel_Driver

Genes (190): ABCA4 ABCC9 ACADS ACP4 ACTB ACTC1 ACTL6B ACTL9 ACVR1 ADAMTS10 ADAMTS13 ADCY5 AIPL1 AKT2 ALAS2 ALX4 ARAF ARID2 ASXL1 ATP1A2 BCL2L12 CA4 CACNA1A CACNA1C CACNA1E CAMK2A CARD11 CASR CD79B CDH1 CDH11 CDK4 CELSR3 CHAT CHD3 CHD8 CHRNA1 CLCN4 CNGA3 CNOT9 COL4A3 CRB1 CREBBP CRNKL1 CTCF CYFIP2 CYP4F22 DBT DCC DICER1 DNAH7 DNAI1 DNMT3A DPF2 DSCAM DSP EFEMP2 EFTUD2 ELOC F10 F2 F9 FAS FBN2 FGFR1 FLNB FLT3 FMO3 FOXL2 FUS GABRA1 GABRA2 GABRB3 GABRG2 GATA3 GFI1B GJA3 GNA11 GNAS GNRHR GRIA2 GRIN2A GUSB H3-3A HCN1 HESX1 HNF4A IDH2 IFT122 IGF1R INTS1 INTS11 KAT8 KCNA3 KCNH2 KCNH5 KDM3B KIT KMT2D KNSTRN LDLR LRP2 LZTR1 MAP2K2 MAPK1 MECOM MED12 MERTK MET MMUT MORC2 MSN MYCN MYH8 MYO15A MYO16 MYO5B MYO7A NALCN NF1 NLRP3 NLRP7 NOTCH2 NPHS1 NR2F1 ORC1 PAX3 PCCA PIK3R2 PKLR PLCB4 PLCE1 PLXNB2 PMM2 PNLIP POR PPP6C PRF1 PRUNE1 PSPH PTPN11 PXDN RAF1 RAG2 RAP1B RET RHEB RIT1 RNF213 RP1 RPGRIP1 RRAS2 RUNX1 RXRA RYR1 RYR2 SCN1A SCN5A SCN9A SEC24D SGK2 SLC5A5 SMAD3 SMC1A SMOC1 SOD1 SRSF2 STAT3 STK11 SYT1 TACR3 TBX5 TGFBR2 TNNT2 TP63 TRIM71 TRPS1 TRRAP U2AF1 U2AF2 USH2A VARS2 VCP VWF WAS WHR1 XPO1 ZBTB7A ZEB2 ZFC3H1
Column: supplementary_table_bbaf694.xlsx-Table_S7-genename

Paper: PMC12784965 (part 2 of 3)
